Paper: PMC12888468
Source: Rummagene, which extracts columns of genes from supplementary tables. Genes are given as human symbols even where the study used another organism, and not in the table's order.

Column: 13059_2025_Article_3921.nxml-Table_4-Gene_Name
Genes (8): ADAM19 C4B HHIP NPNT PSMA4 RARB RIN3 THSD4

Column: 13059_2025_3921_MOESM2_ESM.xlsx-Table_S1-Unnamed_11
Genes (181): ABCB5 ABHD12 ABLIM3 ADAM19 ADAMTSL3 ADCY5 ADGRG6 ADRB2 AFAP1 AFAP1L1 AGER AGMO AIMP1 AMZ1 AP3B1 ARHGEF17 ARL15 ARMC2 ASIC4 ASPSCR1 ASTN2 ATAD2B ATAD5 BCAS3 BCHE BMF BMP4 BMP6 BOP1 BTBD1 BTC C1GALT1 C1orf54 CAMK2G CARD9 CCDC69 CCDC91 CDC123 CDKAL1 CFDP1 CHRM3 CHRNB4 CIB4 CLDN7 CPSF2 CRADD CYP2A6 DCC DDX5 DENND2D DHDDS DMWD DOCK9 DSP DST EEFSEC EFCAB5 EFEMP1 EML3 EML4 FAF1 FAM13A FAM227B FBXL20 FGD6 FGF10 FKBP4 FOXP1 FRAS1 FTO GDF5 GLIS3 GRIN2A GSTCD HLA-DQB1 HMCN1 HSPA4 HTR4 ID4 IFT38 IGF1 IGF2BP2 ITGA1 ITGAV ITGB8 ITPK1 JAZF1 JMJD1C KCNQ5 LINGO1 LLGL2 LMOD1 LOX LRMDA LRP1 LTBP4 MCL1 MCM7 MECOM MET MFAP2 MFHAS1 MGA MICAL3 MMP15 MN1 MSRB3 MTCL1 MTHFSD MYPN NCOR1 NEXN NPNT NR5A2 PAPPA PARD3 PARVA PHF13 PIK3C2B PPP6R2 PRDM11 PSMB3 PTCH1 QSOX2 QTRT1 RALGPS2 RARB RASGEF1C RASSF3 RBMS1 RBMS3 REC114 RFX3 RIN3 RNF220 RREB1 RRP15 RSRC1 SCARF2 SFTPD SH2B1 SH2D7 SH3GL3 SKAP2 SLC14A2 SLC1A2 SLC2A12 SLC2A4RG SLMAP SPATA9 SPATS2L SPMIP8 SPPL2C SSH2 STN1 SUCLG2 SUOX SYN2 SYN3 TEAD1 TEKT5 TENT4B TESK2 TGFB2 THRA THSD4 TNPO1 TNS1 TOP2B TSHZ3 TSPAN14 USP3 VGLL4 VRTN WWOX WWP2 ZBTB38 ZFP82 ZKSCAN1 ZMIZ1 ZSCAN31

Column: 13059_2025_3921_MOESM2_ESM.xlsx-Table_S2-Unnamed_12
Genes (32): AGER ARHGEF38 BRWD3 C1GALT1 CDK5RAP2 CFHR5 CMIP DSP EEFSEC FAM13A FTO GALNT18 GHRHR GLI2 GRIK2 GSTCD HHIP HTR4 KANK1 KCNJ16 LRP1B PIAS1 RGN RIN3 RPS6KA2 SEC63 SLC9A7 SLITRK6 ST3GAL1 THSD4 WDR72 ZNF157

Column: 13059_2025_3921_MOESM2_ESM.xlsx-Table_S10-Unnamed_3
Genes (35): ADAM19 ADAMTSL3 ADGRG6 AGER AGPAT1 AIF1 ARHGEF38 C2 CDC123 CHRNA3 CHRNA5 CYP2A6 EGFL8 FAM13A FBXO38 GRK7 GSTCD HTR4 HYKK INTS12 MAGI1 NPNT NUDT5 PRRC2A PRRT1 PSMA4 RARB RIN3 RNF7 SERPINA1 SPINK7 SPINK9 THSD4 TNXB ZBTB12

Column: 13059_2025_3921_MOESM2_ESM.xlsx-Table_S11-Unnamed_3
Genes (16): ADAM19 AGER C4B GIMD1 GSTCD HHIP HLA-DQA2 NIPAL4 NPNT POU5F1 PRRC2A PSMA4 RARB RIN3 THSD4 TNXB

Column: 13059_2025_3921_MOESM2_ESM.xlsx-Table_S17-Table_S17_List_of_qPCR_gene_probes
Genes (8): COL13A1 COL1A1 COL1A2 COL4A1 COL6A3 GAPDH HMCN1 SNAI1
